Gene lists read by software from the paper's tables and supplementary files (Rummagene). Names were converted to human gene symbols, whatever the organism studied; row order is not kept.

Genes (12): CFHR4, CFH, ADAMTS13, THBD, C3, CFP, DGKE, CFB, CFI, CFHR3, CFHR1, CFHR5
Column: assn-45-02-e1006.nxml--Técnica
Caption: FI, FB y MCP, pero también CFHR1, CFHR2, CFHR3, CFHR4 y CFHR59. En la **Tabla 2**  Características clínicas de pacientes con SHUa asociado a alteraciones del complemento3,4CFHCFIMCPC3CFBTHBDAnti-FH

Genes (5): THBD, C3, CFI, CFH, CFB
Column: assn-45-02-e1006.nxml--Gen
Caption: FI, FB y MCP, pero también CFHR1, CFHR2, CFHR3, CFHR4 y CFHR59. En la **Tabla 2**  Características clínicas de pacientes con SHUa asociado a alteraciones del complemento3,4CFHCFIMCPC3CFBTHBDAnti-FH

Paper: PMC10130794
